Source: Rummagene, which extracts columns of genes from supplementary tables. Genes are given as human symbols even where the study used another organism, and not in the table's order.

Genes (10): TUBA1B NOP56 FASN TPM3 USP43 NOP58 H3C6 ZC3H13 OASL PUF60
Column: 41419_2025_7886_MOESM9_ESM.xlsx-Sheet1-Unnamed_3

Paper: PMC12402158
